Paper: PMC8675860
Gene lists read by software from the paper's tables and supplementary files (Rummagene). Names were converted to human gene symbols, whatever the organism studied; row order is not kept.

Column: SYB2-15-126.nxml--Key_targets
Caption: the global function of the PPA network. The node information is listed in Table **2**  Information on the nodes in the core subnetworkPGH2GNASMAPK1MAPK3PRKCAMAOA
Genes (5): MAPK1 MAPK3 GNAS MAOA PRKCA

Column: SYB2-15-126-s003.docx-0-Protein_Name_a_1; SYB2-15-126-s002.docx-0-Protein_Name_a
Caption: 2′,6′,7‐trihydroxy‐5‐methoxyflavanone, etc. Herein, a series of 118 targets were collected using web tools (Table **S2**)  Table S2  Click here for additional data file
Genes (117): JUN ESR1 SI PIK3R1 ABCG2 SELL ALDH2 HSD17B1 NR3C1 PRSS3 KDM4E MAPK10 CYP2B6 CYP2C9 CCNB2 VCP NFE2L2 CYP3A4 MAPK1 HSD17B10 XDH PDPK1 CYP1A2 NR0B1 HTR7 CALM1 NOX4 CYP1A1 BRCA1 UGT1A1 CYP19A1 TYR AHR CBR1 MAPK3 PARP1 AKR1B1 CA2 NR1H4 TP53 MGAM SMN1 STK11 PTPN1 UGT1A8 KDM4C PPARG PIN1 HIF1A NEU2 GABRG2 JAK2 CBX1 TOP2B PRSS1 SELE HPGD LCK HSD17B7 SP1 CA9 ALPI ABCC2 MAOA RXRA KDM4A MAPK14 CYP2D6 FAAH ABCB1 GLO1 HDAC3 ALDH1A1 ABCC1 PPARD MAPT UGT1A10 UGT2B15 TNKS GNAS SELP PRKCD CDK5 VDR AR GSK3A SMAD3 PRSS2 CA12 CYP2C19 GMNN P4HB HSD17B2 EGFR HSP90AA1 PIM1 GSK3B NR5A1 PRKCA FLT3 GLS PPARA CYP2A6 CLK1 CSNK1E CBR3 ADRB2 TNKS2 CDK6 KMT2A SENP1 HDAC1 CYP1B1 CA1 CREB1 UGT1A4 ATXN2
